Paper: PMC10942410
Source: Rummagene, which extracts columns of genes from supplementary tables. Genes are given as human symbols even where the study used another organism, and not in the table's order.

Column: media-1.pdf-4-Antibody
Genes (6): CREB1 FTH1 GPX4 PDE4D SLC7A11 TRPC1
